Paper: PMC11000454
Gene lists read by software from the paper's tables and supplementary files (Rummagene). Names were converted to human gene symbols, whatever the organism studied; row order is not kept.

Column: etm-27-05-12507.nxml-Table_I-Gene
Genes (6): ANO1 CXCL5 CXCL8 GAPDH KRT81 PCDHGA12

Column: etm-27-05-12507.nxml-Table_II-Gene_id; etm-27-05-12507.nxml-Table_II-Gene_name
Genes (14): ANO1 CXCL5 CXCL8 IL13RA2 KCNJ6 KRT81 KYNU MMP1 MMP3 PCDHGA12 PCDHGC4 PTGS2 TFPI2 TNNT2
